Paper: PMC11253242
Gene lists read by software from the paper's tables and supplementary files (Rummagene). Names were converted to human gene symbols, whatever the organism studied; row order is not kept.

Column: NIHMS2002593-supplement-1.pdf-0-S10A8
Genes (13): CTSG, PTMA, CASP1, LCN2, CFB, CFHR1, TYRP1, IL18, PIGR, ICAM1, CDC42, ATRN, PIMREG

Column: NIHMS2002593-supplement-1.pdf-1-Unnamed_0
Genes (12): PRDX5, NQO1, CBR3, ANXA1, GSTA1, LDHA, HSPB1, PRDX6, LDHB, GPX1, ADH5, GPX4

Column: NIHMS2002593-supplement-1.pdf-5-BGAL
Genes (6): GANAB, GPX1, GAA, GPX4, GPX3, IAH1
